Paper: PMC7339599
Gene lists read by software from the paper's tables and supplementary files (Rummagene). Names were converted to human gene symbols, whatever the organism studied; row order is not kept.

Column: mmr-22-02-1119.nxml--Target
Caption: calculated by the 2−ΔΔCq method (27). Primer sequences used for qPCR are presented in **Table I**  Primers used for reverse transcription-quantitative PCRGAPDHRUNX2OsterixALPOCNIHHSMOGLI1GLI2GLI3
Genes (8): BGLAP, GAPDH, GLI1, GLI2, GLI3, IHH, RUNX2, SMO
